Paper: PMC7722919
Source: Rummagene, which extracts columns of genes from supplementary tables. Genes are given as human symbols even where the study used another organism, and not in the table's order.

Column: 41598_2020_Article_78574.nxml--Degree; 41598_2020_Article_78574.nxml--Distance_and_information_flow
Caption: and unweighted averages of protein ranks of three centrality categories are presented in Table **2**  Weighted and unweighted averages of proteins rank after categorizing centrality indices in three groups, as mentioned in “Methods”AKT1PRDM10IL2NFKB1GAPDHMBOAT4BCL2TP53IL6ALBPIK3CAJUNMTORSTAT3PIK3CBMAPK3TNFPIK3CDPIK3CGSRC
Genes (20): MAPK1, PIK3CD, IL6, AKT1, SRC, ALB, JUN, GAPDH, TP53, PRDM10, PIK3CG, EGFR, VEGFA, TNF, PIK3CA, PIK3CB, EGF, MBOAT4, MAPK3, MYC

Column: 41598_2020_Article_78574.nxml--Betwenness
Genes (20): MAPK1, PIK3CB, TNF, IL6, INS, EGFR, JAK2, SRC, PIK3CD, ALB, EGF, VEGFA, AKT1, PIK3CG, PIK3CA, JUN, GAPDH, MYC, TP53, MAPK3

Column: 41598_2020_Article_78574.nxml--Closeness; 41598_2020_Article_78574.nxml--Radiality
Genes (20): JUN, ALB, MYC, PIK3CA, PIK3CD, EGF, PIK3CB, EGFR, VEGFA, MAPK1, MAPK8, IL6, PIK3CG, SRC, TNF, AKT1, MAPK3, GAPDH, INS, TP53

Column: 41598_2020_Article_78574.nxml--Stress
Genes (20): AKT1, MAPK1, MAPK3, PIK3CA, IL6, GAPDH, PIK3CB, EGF, PIK3CG, TGFB1, JAK2, ALB, JUN, EGFR, SRC, TP53, VEGFA, PIK3CD, TNF, IL2

Column: 41598_2020_Article_78574.nxml--EPC
Genes (20): MAPK3, MAPK8, TP53, GAPDH, MYC, EGF, MAPK1, JUN, PIK3CB, HRAS, PIK3CG, AKT1, SRC, PIK3CD, IL6, EGFR, INS, TNF, ALB, PIK3CA

Column: 41598_2020_Article_78574.nxml--DMNC
Genes (20): BCL2L1, CHEK1, MDM2, XIAP, WEE1, MAPKAP1, EGR1, RPS6KA1, MMP2, PARP1, FGF1, CASP9, PPARG, CDC25A, HIF1A, CDC25C, EIF4EBP1, IL1A, CAMP, DAPP1

Column: 41598_2020_Article_78574.nxml--Clustering_coefficient
Genes (20): GSX1, WEE1, IL1A, UBTF, TSHB, THRB, DAPP1, MAFA, NKX2-1, PTTG1IP, ERRFI1, CAMP, HES1, SLA, SLC5A5, FOXE1, APEX1, PDK1, CDC25B, MAPKAP1

Column: 41598_2020_Article_78574.nxml--Interaction_among_neighbors
Genes (20): ERRFI1, EIF4EBP1, XIAP, CASP9, CDC25B, DDIT3, PDK1, TERF2IP, CAMP, WEE1, PTTG1, RPS6KA1, DAPP1, UBTF, PARP1, APEX1, MAPKAP1, IL1A, SLA, CHEK1

Column: 41598_2020_Article_78574.nxml--Unweighted_average
Genes (20): CDC25A, XIAP, CASP3, EGR1, BCL2L1, FGF1, ESR1, MDM2, IL1B, CASP9, RPS6KA1, HGF, CDKN1B, PTEN, HIF1A, PARP1, MMP2, PPARG, RB1, IL1A

Column: 41598_2020_Article_78574.nxml--Weighted_average
Genes (20): MAPK3, PIK3CD, SRC, IL2, MTOR, NFKB1, STAT3, JUN, GAPDH, PIK3CA, MBOAT4, AKT1, TP53, PRDM10, BCL2, PIK3CB, ALB, IL6, TNF, PIK3CG
